Paper: PMC5902402
Gene lists read by software from the paper's tables and supplementary files (Rummagene). Names were converted to human gene symbols, whatever the organism studied; row order is not kept.

Column: MGG3-6-230-s003.xlsx-Appendix3-Unnamed_16
Caption: co‐concurrent mutations in genes that may be linked to PRG4 or its pathways (Appendix **S3**)  Click here for additional data file
Genes (5): FCGR2A, ACAN, HAS1, MEFV, PRG4
